Paper: PMC8355184
Source: Rummagene, which extracts columns of genes from supplementary tables. Genes are given as human symbols even where the study used another organism, and not in the table's order.

Column: 41467_2021_25129_MOESM4_ESM.txt--gene1_name
Caption: Through our analysis, we identified a total of **1**  Supplementary Data 1
Genes (515): ABHD15, ACAD10, ACADVL, ACO2, ACP2, ACTG1, ADAM15, ADAMTS7, ADCY3, ADD1, ALDH2, ALDH3A2, ALDH8A1, ALDOA, AMT, AMZ1, ANAPC7, ANKRD13A, ANKRD13B, ANKRD31, ANTXR2, APEH, API5, APMAP, APOBR, AQP5, ARFGAP2, ARHGAP1, ARHGAP27, ARHGAP42, ARHGDIG, ARL17A, ARL17B, ARPC1B, ARPC3, AS3MT, ASB16, ATG7, ATG9B, ATP13A1, ATP2A1, ATP2A2, ATP2B1, ATP5MC1, ATP6V1E1, ATXN2, ATXN2L, AXIN1, AZIN1, BABAM2, BAG5, BAIAP2L2, BCKDK, BLK, BNIPL, BOLA2, BORCS7, BSN, BTN2A2, BTN3A1, BTN3A2, BTN3A3, BUD31, C10orf95, C15orf61, C8orf74, CALML6, CARF, CARMIL1, CASP8, CBX1, CCDC163, CCDC17, CCDC43, CCDC47, CCDC71, CCDC71L, CCDC92, CCNE1, CDC20, CDC27, CDHR4, CDIPT, CDK10, CDK11B, CDK5RAP3, CELSR2, CENPO, CFAP299, CFDP1, CFL1, CGGBP1, CLEC18A, CLEC18C, CLK3, CLN3, CLOCK, CNNM2, COLGALT1, COMT, COPZ2, CORO1A, CORO6, CPLX3, CPNE4, CPNE7, CPSF4, CRHR1, CRLF1, CRTC1, CSDC2, CSK, CSNK1G1, CSTPP1, CTDNEP1, CUEDC2, CYB5B, CYB5D1, CYP17A1, CYP1A1, CYP1A2, DAGLA, DCAF4, DCAF7, DDB2, DDX56, DEFB134, DNAH10, DNAJC27, DOC2A, DUSP14, DUSP6, DVL2, DYNC1I2, EDC3, EFCAB5, EFEMP2, EFTUD2, EIF2AK4, EIF3C, ELL, ELMOD3, ELOVL1, ELP5, ENO4, ENTPD6, EPG5, ERBB2, ERI1, EXOSC6, FADS2, FAIM2, FAM117B, FAM167A, FAM180B, FAM216A, FAM219B, FAM228B, FAM86B1, FAM86B2, FARP1, FBN2, FBXL15, FEN1, FMNL1, FNBP4, FNDC4, FOXN4, FRAT2, FTO, FUT2, GALNS, GCKR, GCNT4, GDPD3, GFPT1, GGCX, GGNBP2, GIT1, GIT2, GLYCTK, GMPPB, GPN1, GRK4, GSDMA, GSDMB, GTF3A, H1-2, H1-4, H2AC11, H2AC6, H2BC11, H2BC12, H2BC5, H3C10, H3C12, H3C6, H4C5, H4C8, H4C9, HAT1, HECTD4, HELLS, HMBS, HMGA1, HMGCR, HOXC6, HPR, HROB, HSD3B7, HTT, HYOU1, IFT81, IGF2R, IHO1, IKZF4, IL1A, IL27, ILRUN, IMMP1L, IMPG2, INKA1, INO80E, INVS, IP6K1, IQCH, IRF4, IRF6, IRS1, ITIH3, ITIH4, KANSL1, KAT8, KCNK4, KCTD13, KIF22, KLF10, KLHL26, KLHL27, KYAT3, L3MBTL3, LIME1, LMAN1L, LMOD1, LONRF2, LRP4, LRRC37A, LRRC37A2, LRRC4B, LSP1, LTBP3, LYSMD2, MADD, MAFF, MAMSTR, MAN2C1, MAP2K5, MAP3K11, MAP3K3, MAPK3, MAPT, MAST3, MAT2A, MED28, METRNL, METTL17, MFHAS1, MIB2, MMP23B, MON1A, MORF4L1, MPI, MRPL23, MRPS6, MSRA, MST1, MST1R, MTHFR, MYBPC3, MYO19, MYRF, NAMPT, NAV1, NCOA1, NCR3LG1, NDUFS3, NEIL2, NEK10, NEUROD2, NFE2L1, NICN1, NIP7, NMT1, NOC3L, NOP14, NOS3, NPAT, NPC1, NPIPB12, NPIPB6, NPIPB7, NPIPB9, NPRL2, NPTX1, NPTXR, NR1H3, NT5DC2, NTN5, NUCB2, NUDT1, NUP88, NUPR1, OGDH, OIP5, ORMDL3, PACSIN1, PAGR1, PDLIM4, PDPR, PDS5B, PFKFB4, PGAP3, PGAP6, PGBD1, PHF11, PHKG2, PIGW, PIK3C2A, PLEKHG3, PLEKHM1, PMVK, PNMT, POLR3H, POM121C, PPP1R14B, PPP1R1B, PPP1R3B, PPP4C, PRAG1, PRICKLE4, PRPF40B, PRR16, PRSS53, PRSS8, PSEN2, PSIP1, PSMC3, PSMC3IP, PSMC5, PSRC1, PTCD1, PTRHD1, PYGO2, QRICH1, RAB3A, RAB5B, RANGAP1, RAPSN, RASIP1, RBM6, RETREG3, RHOA, RHOF, RMC1, RNASET2, RNF123, RNF40, RNFT1, RPP25, RPS10, RTEL1, SACK1E, SBK1, SCAMP2, SCG3, SCYL1, SEC22A, SEMA3F, SEPTIN5, SERTAD2, SETD1A, SF3B6, SGF29, SH3PXD2A, SHC1, SHISA4, SIPA1, SLC20A2, SLC25A17, SLC2A12, SLC2A4RG, SLC35D4, SLC35E2B, SLC35G1, SLC37A4, SLC38A3, SLC39A13, SLC45A1, SLC5A3, SLC68A1, SLC75A1, SLX1B, SMAD3, SMIM29, SMIM5, SNTB2, SNX32, SORT1, SPDEF, SPG7, SPN, SPNS1, SPPL2C, SRCAP, SRD5A3, SRR, SSBP4, ST3GAL3, ST7L, STARD3, STIMATE, STK24, STMN3, STMN4, STN1, STX17, STX1B, STX4, SUFU, SULT1A1, SULT1A2, SWAP70, SYN2, SYT3, TADA2A, TAOK2, TBC1D3F, TBX2, TBX6, TCAP, TEF, TEX10, TIE1, TIMP4, TLCD3B, TMEM116, TMEM125, TMEM150A, TMEM219, TMEM258, TMEM52, TMEM59L, TMEM69, TNFRSF6B, TNNI2, TNNT3, TP53I13, TP53I3, TPPP, TRIM38, TRIM47, TRIM66, TRIM8, TRIOBP, TRMT112, TSKU, TSPAN10, TTC12, TUBG1, TUFM, TUT1, UBA7, UBE2L6, UBL7, UBN1, UBXN2A, ULK2, ULK3, ULK4, UNC13D, UNK, UQCC2, UQCC5, USP17L2, USP39, VAMP5, VAMP8, VAT1, VKORC1, VPS11, VPS29, WDR20, WDR6, WNT2B, WWP2, XPO6, YJEFN3, YWHAE, ZBTB7B, ZC3H7B, ZCCHC8, ZEB2, ZFHX3, ZGPAT, ZKSCAN3, ZKSCAN5, ZMIZ2, ZNF165, ZNF646, ZNF668, ZNG1B, ZNHIT3, ZSCAN23, ZSCAN26, ZSCAN9

Column: 41467_2021_25129_MOESM4_ESM.txt--gene2_name
Caption: Through our analysis, we identified a total of **1**  Supplementary Data 1
Genes (498): AAGAB, AARS1, ABCB8, ABI2, ABT1, ACER3, ACP2, ACP3, ACSM6, ACSS1, ACTR1A, ADAM15, ADAMTS7, ADCY3, ADCY5, ADM, ADRA2C, AKIP1, ALDH8A1, ALDOA, AMZ1, ANAPC7, ANKDD1B, ANKK1, ANKRD13A, ANKRD13B, ANKRD29, APEH, APOBR, AQP2, ARFRP1, ARHGAP42, ARK2N, ARL17A, ARL17B, ARL3, ARVCF, AS3MT, ASB16, ATG9B, ATM, ATP13A1, ATP2A1, ATP2A2, ATP6V1C1, ATXN2L, ATXN7L2, B3GAT3, BANF1, BCKDK, BID, BLK, BLTP3A, BMP3, BORCS7, BTN3A2, C12orf76, C19orf81, C1QTNF4, C2orf68, C3orf38, CACNA2D2, CAPN1, CATSPERZ, CBL, CBX1, CCDC121, CCDC171, CCDC47, CCDC71L, CCDC85B, CCDC92, CCK, CCR10, CCR6, CD2BP2, CDC20, CDC42SE1, CDHR4, CDK10, CENPO, CEP68, CERS5, CERT1, CFAP119, CFAP74, CHST10, CLCN6, CLDN7, CLEC18C, CLOCK, CNNM2, CNPY4, CNTNAP1, COG4, COL7A1, COMP, COQ8A, CORO1A, CORO6, COX5A, CPLX3, CPSF4, CRHR1, CRK, CRLF1, CRTC1, CSDC2, CSH2, CSK, CSTPP1, CTSB, CTSH, CUX2, CYB561D2, CYP1A1, DAG1, DCAF16, DDB2, DDX19B, DHRS11, DHX38, DLG4, DNAJC27, DOC2A, DOCK9, DPEP1, DRD2, DUSP14, EDC3, EFCAB5, EFEMP2, EFNA3, EFR3B, EHBP1L1, EIF1AD, EIF3C, ELP4, ELP5, ERBB2, ERI1, EXOC2, EXOSC6, FADS1, FADS2, FADS3, FAM180B, FAM219B, FANCA, FASN, FBF1, FBXL19, FDFT1, FIBP, FLACC1, FNTB, FOXD4L1, FSCN2, FTSJ3, FUT2, GABPB2, GBP3, GCNT4, GDPD3, GGCX, GGNBP2, GIT1, GMPPB, GNA12, GNAT1, GNL3, GPN3, GPX1, GRB7, GRK4, GSDMA, GSDMB, H2AC11, H2AC6, H2AC7, H2AC8, H2AX, H2AZ2, H2BC11, H2BC12, H2BC15, H2BC5, H3C6, H4C5, H4C8, H4C9, HBS1L, HELLS, HERC6, HEXIM1, HFE, HINFP, HMBS, HMGN4, HSD17B12, HSD3B7, HTT, HYAL3, ICA1L, IGF2, IL12RB1, IL1B, IL34, IL36G, ILRUN, IMP3, INKA1, INO80E, INVS, IPO13, IPO9, IRF1, ISOC1, ITGAL, IZUMO1, KANSL1, KAT8, KCNE2, KCNJ11, KL, KLHDC8B, KLHL26, KRT23, LAMA3, LAT, LEMD2, LIME1, LMOD1, LRRC37A, LRRC37A2, LRRC3C, MADD, MAMSTR, MAP2K5, MAP3K14, MAP3K3, MAPK3, MAPKAPK5, MAPT, MAST2, MAST3, MED24, MED8, MEI1, METAP1D, MMAB, MON1A, MOV10, MPDU1, MPI, MPL, MRM1, MRPL11, MRPL38, MSANTD1, MSANTD3, MST1, MST1R, MTCH2, MTIF3, MUSTN1, MVP, MYBPHL, MYL4, MYO19, NAA25, NAA38, NADK, NBEAL1, NCR3LG1, NDUFA6, NDUFS3, NEIL2, NEK4, NFAT5, NFATC2IP, NFE2L1, NFU1, NHLRC4, NICN1, NME4, NMT1, NMU, NOP14, NPC1, NPIPB12, NPIPB13, NPIPB7, NPIPB9, NR1H3, NSF, NSRP1, NT5C2, NT5DC2, NTN5, NUP160, NUPR1, NUSAP1, ORMDL3, PDAP1, PDE4C, PDGFD, PDIA2, PDLIM1, PDPR, PFN4, PGAP3, PGAP6, PIK3R3, PLCB3, PLCD3, PLEKHM1, PNMT, POLR3H, PPARG, PPCDC, PPL, PPM1D, PPP1R12B, PPP1R1B, PPP1R3B, PPP4C, PRDM8, PRDX1, PRDX5, PRKAR2B, PRR33, PRSS16, PRSS36, PRSS51, PRSS53, PSMA5, PSMC3, PSMD3, PSRC1, PTBP2, PTPN7, PTPRF, PTRHD1, RAB3IL1, RABEP2, RAD9B, RAPSN, RASIP1, RBKS, RBM6, RBMXL1, RCBTB1, RERE, RHOC, RND2, RNF123, RNF181, RNF26, RP1L1, RPAIN, RPGRIP1L, RPL6, RPP25, RPS10, RPS26, RPTOR, RSRC2, RTEL1, RUSF1, SAMD3, SCAMP2, SCAMP5, SCAND3, SEMA3F, SENP7, SEPTIN1, SETD1A, SF3B3, SF3B6, SFMBT1, SGF29, SGSM2, SH2B1, SHTN1, SIPA1, SKOR1, SLC12A7, SLC22A1, SLC22A3, SLC22A5, SLC25A12, SLC27A6, SLC2A4RG, SLC35E2B, SLC39A13, SLC39A2, SLC4A7, SLC5A3, SLC68A1, SLC75A1, SLK, SMARCD1, SMARCD2, SMIM19, SMIM29, SNF8, SNRPC, SNUPN, SNX11, SORT1, SPATA31H1, SPDYE5, SPIRE2, SPNS1, SSH2, STIMATE, STK24, STRADA, STX1B, STX4, SULT1A1, SULT1A2, SULT1A4, SUOX, SYNGR1, SYNRG, SYPL2, SYT14, SYT3, TAOK2, TBC1D10B, TBC1D12, TBX6, TCTN1, TEF, TET2, TEX10, TIMP4, TLCD3B, TMED4, TMEM116, TMEM150A, TMEM165, TMEM170A, TMEM184B, TMEM225B, TMEM52, TMEM59L, TMOD2, TMUB2, TNNT3, TOMM6, TP53I3, TRAF3, TRAIP, TRIM27, TRIM35, TRIM8, TRIP4, TTC39C, TUBG1, TUFM, TXNL4B, UBA7, ULK3, UNC13D, UPF1, URI1, USP39, VGLL4, VKORC1, VPS11, VPS29, WASHC2C, WBP1L, WBP2, WNT3, XRCC3, YPEL3, ZBTB46, ZBTB7B, ZDHHC16, ZDHHC5, ZFYVE1, ZKSCAN4, ZKSCAN5, ZMIZ2, ZNF101, ZNF276, ZNF311, ZNF322, ZNF408, ZNF512, ZNF646, ZNF664, ZNF668, ZNG1B
